Paper: PMC9465881 (part 4 of 5)
Source: Rummagene, which extracts columns of genes from supplementary tables. Genes are given as human symbols even where the study used another organism, and not in the table's order.

Column: 13148_2022_1329_MOESM4_ESM.xlsx-NotSignif-Gene_names
Caption: were differentially expressed compared to the untreated control after exposure to 1.0 µM (Fig. **4**)  Additional file 4. Proteomics data MOLM-13 0.5 μM AzadC
Genes (2438): GFUS, VDAC3, HDAC1, ARHGAP45, MKRN2, MRE11, ZFAND1, POMK, TIMM50, MAT2A, PYM1, PTBP3, EIF3E, VPS28, EHBP1L1, MYG1, VRK3, CLN6, SNRPE, EIF2B5, TOR1AIP2, PRPF19, CAD, NDUFS3, ALG11, HK2, NDUFB4, VAPA, ANAPC1, PURA, HDGF, PRTN3, ESF1, LIG1, SCYL1, TARBP1, UBA6, OAT, ADPRS, HSPA5, STXBP2, TARS2, MCU, MEPCE, RBM7, MRI1, CHP1, CTU1, POP7, SMC2, STOM, DACH1, MACROH2A1, DPP8, NACA, GNAI2, PIK3R4, FAM107B, GSTP1, MCM7, UFD1, PPM1G, CHD1L, NUP155, CLASP2, ERH, OSBPL8, NCAPG, MTX1, COPS5, THEM6, MDC1, CSRP1, COQ5, NUP43, THRAP3, TUBGCP2, PRPF6, MRPS30, M6PR, OSBPL5, TBCA, CHORDC1, POLDIP3, NBN, GNB2, THOC3, CARM1, DUT, PRKCSH, TUBA1C, GSN, ITCH, COX5A, UNC13D, EIF3M, HSPA1L, TXNRD1, SRI, DOCK10, TPD52, MLH1, ACTR1A, MIF, MSN, ATR, GBE1, SACS, PRDX4, VARS1, UBA3, LEO1, GYS1, NUTF2, PTPRC, SCRIB, PAIP2, BCCIP, ADA, GNL2, GPS1, MYH9, VLDLR, MTHFD2, FMR1, POLR2H, EEFSEC, ZFR, UBQLN1, BID, GPSM3, GEMIN5, LAMP1, PDCD4, SNRPD3, ABHD10, EIF4A3, PTCD3, METTL1, RAB3D, ABCE1, HNRNPC, PRKAR2A, SEC23B, RABGGTA, ACACA, NUP205, FES, PWP2, COA7, EIF4A2, ELP4, HNRNPAB, STRN, BSG, AFG2B, GART, NUDCD1, TSC2, MRPL1, RALY, DNAJC7, ASF1B, PTK2B, TIPE2, HDDC2, NUDT8, CAPRIN1, RFC5, CNN2, SOWAHD, UCHL3, PRSS57, VIM, CFL1, TXLNA, RAB44, SH3BGRL3, PRKCD, PFDN1, KIFBP, IPO4, RAB14, CSTF2T, UQCRC1, NDUFS1, GSR, USP14, PIH1D1, INPP5K, APEX1, COQ6, AIP, ZYG11B, OGA, RPL21, AHSA1, CS, RPL6, EHHADH, SMARCB1, ITGA5, AP2A2, ZNF622, DHX30, SEC23A, FLI1, TRADD, NSUN5, BCLAF1, SMC4, GALK2, ARL8B, WDFY1, PKM, ETV6, ATL3, ZC3H18, KIF2C, TKT, RBM14, OS9, PSMB2, DEF6, PDE12, SDF2L1, ATP2B4, VWA8, RBBP4, PSMC5, HYPK, GSTO1, PSMF1, MTPN, TIAL1, HCK, PTGR1, TRMT112, EIF4E2, TONSL, RASAL3, TMED9, PSMC6, BKGD, CTBP2, RAD23A, FOXRED1, CNOT9, NDUFB9, NIPBL, METAP2, GOLGA5, CAND1, ATP2A2, ACAT1, DPM3, PLEC, FOXK2, MDH1, SRP54, GMIP, TTI1, FLOT1, TCF20, GRK2, NUP62, EXOSC7, SLIRP, CNPY3, RPE, RALBP1, DBNL, TAB1, UTP15, TOP2B, RNF114, POLD1, PRG2, SEPHS2, RANBP6, PDXK, URGCP, SRSF2, SMC1A, IKBKG, RPS9, DNAJB6, FBXO22, ARCN1, FYCO1, HSPA4, ARFIP1, POR, PARVG, ARPC5L, ARHGDIB, S100A11, CLEC11A, ERLIN1, CSE1L, STAT5A, HSPA4L, AP5M1, WDR36, POLR3D, PTBP1, RAB4A, SNW1, SWAP70, GNAQ, UQCC4, PLRG1, UBAP2L, MAPRE2, MTAP, SAMM50, HUWE1, NIP7, PAK1IP1, SEC16A, USP9X, MORC3, TXNRD2, MAPRE1, SLC25A5, ACLY, GTF2I, RPL9, UBE3C, ACAD9, TSN, MDN1, CIAO2B, HSPE1, UBAP2, BCS1L, TATDN1, SMARCC1, CAPZA1, ACOT8, FHOD1, UQCRFS1, HLA-C, SYTL1, TIMM44, CENPV, PNPT1, PSME3, ZNF318, RPRD1B, DCTPP1, QTRT2, BCAS2, GSDMD, SSRP1, SRP14, DDX27, QNG1, DIS3L, LACTB2, SEC31A, SCAF4, CRKL, NUP98, LMBRD1, RANBP2, DNPEP, ITGB2, PDCD10, CSTB, WDR26, ACP1, LPCAT2, EXOC2, RIF1, ANP32B, NCAPD2, RPL23A, APAF1, ECSIT, ILF2, NDUFS8, MTMR14, NUP93, IMPDH1, NOL6, NOLC1, KIF22, UROD, CAPZB, RPS27L, CLASP1, UBLCP1, DCAF1, ATXN10, SNRNP200, PLBD2, TOMM22, LMAN2, ABRACL, KPNA3, ARMH3, DHX8, RPUSD2, NELFA, BCL2L13, MEMO1, APOBR, OSGEP, SIPA1, IARS1, PRPS1, RABL6, ALKBH7, ETF1, MBOAT7, PSMD14, EPHX1, PYGB, LY75, INTS5, IRF2BP1, HLTF, TAP1, MRPS31, DDX54, STK10, ARHGEF2, MTMR6, FABP5, VPS18, XAF1, SYNCRIP, PPP1R18, KMT2D, SMC3, HDHD3, FUS, DHX38, WDR43, ATP5F1B, NAP1L1, ZC3H15, H3C1, NDUFB5, TUFM, HLA-A, DYNC1LI1, PTPN7, ZFPL1, FXR1, RBM22, MAP1S, THOC5, ACSS1, SURF6, PPP5C, METAP1, G3BP2, MRPL19, AIMP1, SDF4, TFIP11, BRAT1, NCAPH, PRPF38A, SEC61A1, RPS3A, SAMD9, RBMX, HSPA14, PPA2, HERC4, OSTF1, PGAM1, CTPS1, KIF5B, THOC2, CPNE3, QTRT1, ACTN1, GTPBP4, SIN3A, ATAD2, ATIC, PDCL3, GPN1, AAK1, ECHS1, PRKCB, EIF3A, MRC2, PIGS, TYROBP, ITPR1, TUBA1B, STAT6, RANBP9, PARK7, PGP, PABPN1, RNF123, MRRF, HECTD1, PBRM1, PPA1, FSCN1, PPP1R27, TMPO, UBXN1, MCM3AP, RPS23, DOHH, SFPQ, YY1, SDR39U1, TXNL1, GGCT, DLAT, GALK1, AP5B1, SLC2A1, ISOC2, UBR5, HCLS1, MOCS3, SPG21, ACTR2, CCDC22, SRP68, NDRG3, EZH2, CHD8, PACSIN2, SLC7A5, DRG2, MRPL53, YWHAG, PLD4, PPP4C, ITPA, ZCCHC8, PFKP, YWHAZ, TRAPPC3, ZC3HC1, PAK1, DBR1, PSMD2, CAPN1, PNP, USP10, STRAP, LARP1, NAT10, JAK1, YTHDC2, CCDC97, GGH, AAAS, SLC1A5, BRAP, RPS12, CLIC4, AP3B1, XRN1, RPS4X, MRPL49, DOK2, ZBTB7A, TRMT10C, RABEPK, U2AF2, RSU1, CHMP4A, TXNDC5, AIFM1, LILRB4, CPT1A, PYCR1, TCEA1, TTC9C, ENOPH1, CWC22, CLINT1, ASCC3, VPS26A, GRN, CEP41, THUMPD1, CUL3, EIF5B, PPP1CB, TST, OXR1, MCM2, RBM27, HNRNPH1, GPX1, EIF6, AP2A1, CUTA, TRIP4, NSUN2, XPO1, SNX12, SRSF11, CYRIB, PDS5B, RRM2, USP34, TRIM56, CDK5RAP3, INTS3, PAIP1, ATP6V1H, USP5, ERAP1, NCAPD3, GNPDA1, ADI1, FMNL1, LAGE3, TCERG1, SDHA, AGO2, BCL11A, CBL, MSH2, CYFIP1, RRM1, PPP1R7, ERP44, NMD3, RNASEH2B, BLVRA, RHOT2, DDX55, LRRFIP1, SPAST, NAGLU, WDR55, GTF2F1, RELA, ATP5MK, SRSF3, EDC3, G6PD, LRCH3, CBX3, CCDC51, LRSAM1, NIT2, PHB2, DERL1, GAR1, ZC3HAV1, BLMH, VPS33A, LONP2, LRRC40, SPTAN1, MAT2B, BAZ1B, ATP5MG, P4HB, MLST8, EXOC7, AARS1, AKAP8, EML3, SUPT6H, RNF31, C6orf120, CLTC, HGH1, NUP210, FLII, FKBP5, RPL11, EHMT2, GLA, GRSF1, TBCE, RPS8, CTCF, ARHGAP4, ATP5PD, DNAJA2, ARPC2, WAS, THOP1, SKP1, FKBP1A, WDR75, STK4, SRPRB, EIPR1, HNRNPR, SND1, ECH1, RPL10, RPS2, STT3B, SPTLC1, SNRNP70, MRPL57, TPI1, CLIC1, RANGAP1, USP4, BUB3, PIGT, EIF2A, HEXA, SNU13, DCAF7, SRRT, DHX36, NSF, LYPLA1, KLC1, CSTF1, CCT2, ATXN3, MTCH2, RAB11FIP1, POLR1B, TPD52L2, LMAN2L, OVCA2, PFKL, PHGDH, UPF1, MFF, SRPRA, LDHB, PC, PGLS, NDUFV2, VBP1, URB2, KCNAB2, PARP1, TACC1, TCOF1, ST3GAL1, EIF3K, RECQL4, ANAPC5, MYBBP1A, POLR2B, WARS1, ECHDC1, PHB1, DIAPH1, GSTK1, PSMD13, COG8, POLR1A, MTREX, PHIP, API5, SLC16A3, UBE3A, ATP6V1G1, WNK1, MTRR, GID8, PM20D2, UTP14A, LSM2, PA2G4, ANKRD44, HSPH1, TM9SF2, ANXA2, EEF1G, SUPT5H, CDC16, RIC8A, NUDT16L1, AP1M1, TNPO2, SMARCA5, MICAL1, EIF2S1, MYL6, HNRNPUL1, CORO7, AP3D1, CHMP7, DDB2, PPP1CC, FBRSL1, AIMP2, BYSL, RPLP2, ATP1A1, VAV1, DDX39A, DNAAF5, SF3B6, ETHE1, LAMTOR1, CSDE1, NDC1, NUCB1, PSME4, PRKD2, DIS3L2, DENND3, EPB41L3, ME2, USP24, HNRNPA3, MTOR, CCT7, IFI35, LDHA, HSD17B10, DDX3X, YBX3, RPA3, SEPHS1, FAF1, PNPO, FXR2, NUP160, VCPIP1, RACK1, IMP3, POLDIP2, OARD1, NDUFB1, RFTN1, EIF3J, C16orf54, WDR74, BZW2, PSMD3, LTA4H, SAMSN1, RPL3, SYF2, ZCCHC3, AGPAT5, MCM4, NOP9, KIF2A, ACADM, EEF2, RNASEH2C, DPP3, NCAPG2, RPL18, NDUFS2, PSMD1, TSLIG3B, FYN, PCYT2, UBR2, BDH1, PSME1, NDUFV1, ASS1, HSPBP1, DAXX, ESYT2, RPP30, NOL11, TIMM13, KPNA4, RAP1B, BMS1, ADNP, AP3M1, NDUFS5, POLA2, HNRNPDL, RPS21, RWDD4, PNPLA6, DNAJA3, BRIX1, RPL13, ERCC3, CALCOCO2, OLA1, ZNF207, SUCLA2, PCIF1, NCBP2, PARN, IMPDH2, ATP5F1C, ZC3H4, GFM2, APRT, INTS4, MRPS27, COASY, VPS13C, PDCD5, LMAN1, HAT1, USO1, RPA1, KATNB1, PTGES2, CPNE2, CALR, NDUFB8, BOP1, SF3A3, RAD23B, RPTOR, BEND3, PPM1F, COQ9, CASP1, CKS1B, DBI, DNAJC11, GPCPD1, IRF3, OPLAH, PPP2R5D, CAP1, PTP4A2, SAAL1, DDX23, ETFA, BCL2, FKBP15, RPS3, HMGB3, BPNT1, CISD1, CNPY2, REPS1, NPLOC4, USP11, LYN, RCSD1, NAPRT, ALOX12, MYO18A, RNH1, WDHD1, SIRT5, TUBB4B, STIP1, ARMC1, WDR82, HNRNPM, IDH3B, DTYMK, PLPBP, SMPD4, RFC1, FAM120B, HEXB, AKR7A2, ATP1B3, ARHGDIA, LTN1, CRK, NEK9, RPL5, SAFB, LARS1, PHF3, PYCR3, EXOSC10, DARS2, NAAA, SPR, SPTBN1, SPC24, MACF1, SPCS2, SETX, EARS2, PSPC1, FAM91A1, TBC1D13, TWF2, PLCB3, CDC42, CEBPZ, TACC3, ANP32A, ARID2, MGST3, USP7, FBXO30, METTL13, PPP1R8, MBLAC2, SEC23IP, CNDP2, TPP2, TPM3, LMNB1, OXSR1, IQGAP2, POFUT1, MMS19, IPO9, RECQL, TRMT1L, DCXR, ARFGEF2, RPL23, ALDH16A1, XRCC6, IDH2, KPNA2, HMGCS1, RMDN1, LRCH1, PHKA2, MAPK14, LNPEP, DNAJC8, PSMD7, GIT1, WDR37, RALGAPB, MAPKAPK3, PFN1, RUVBL2, GCLC, SF3B2, ASMTL, IGF2R, ATP5PO, PBDC1, COPS6, SETD3, EPN1, EIF4E, IPO11, STRN4, RHOG, ARAP1, EXOC5, TOM1, MAP2K2, VRK1, CDK9, HMGB1, WDR12, SNRPF, SRSF6, EML4, ADPGK, PITPNB, WAPL, ARIH2, EIF3H, DDX42, SF3B5, DAGLB, WDR18, WASHC5, PDAP1, UPF2, LGALS9, SHPRH, DYSF, DGKZ, PRRC1, TGS1, THOC1, RPS14, DIS3, GTF2E1, HNRNPD, SYNE3, NCLN, NEIL3, PELO, GON7, STAT5B, GANAB, ACADVL, ASCC2, RRP9, ESD, ABHD12, SLC25A32, RAB10, FARSA, IKBKB, GCDH, ATG7, PPP6C, MCRIP2, SOD2, DLST, TRIP6, PPP1R14B, MAVS, MTA2, ANP32E, MT-CO2, GRWD1, NFKB1, PCNA, RAB3GAP2, PAFAH1B3, DDX6, COPE, CGREF1, COPS3, EIF2B3, AP5Z1, RPL24, RPS20, HERC2, LUC7L3, YWHAE, VCP, GFPT1, XPO7, MSH6, RPSA, SMARCA2, CNTRL, SSR1, SNRPA1, GINS4, TASOR, CPSF7, RAE1, RPS6, SNAP23, HDAC2, PDHB, INTS13, XPO6, SYMPK, MRPL37, PDIA4, RPS15A, RPS7, ARFGEF1, NAA25, SMARCA4, TRIM72, VPS4B, SEC24C, IGFBP7, CPSF1, NUP107, ADAR, RUNX1, KIAA2013, STX18, ABCD3, HCFC1, RRBP1, ACBD3, ABCF1, MMGT1, RAN, PRPF4, SKIC2, AKR1A1, AAMP, EXOSC6, EVI2B, LYST, PARP10, SLX9, RUFY1, RRP12, UGP2, HMGB2, MPST, PNO1, NOC3L, HPRT1, OSBP, LRRC8D, NTMT1, CANX, GOLGA2, TRMT6, PCID2, ALDOA, SEC13, KBTBD11, XPO4, SF3B3, COPG1, RBBP7, COQ8A, SART3, DNM1L, DDRGK1, EIF5, RPL8, VDAC2, COMT, CIAO1, CPPED1, PPP2R5C, CPD, RPL27A, PUM1, COPA, NDUFA5, SNRPD1, HDLBP, SF3A1, APOBEC3C, SORD, AKR1B1, INTS1, PYGL, CCT4, NKRF, QKI, CARS1, RRM2B, NCKAP1L, KDM3B, PDXP, TMEM43, ABHD16A, CFAP298, SACM1L, INSR, PSMD4, LRRC8C, DHPS, HSPD1, PPIB, MRPS22, KLF16, QSOX2, CBFB, MTHFD1L, TGFB1, UBTF, RPS5, PAFAH1B1, AGPS, CSTF3, ACTL6A, ZPR1, COX4I1, RNPS1, ACO2, PLEK, BTK, PSMA1, ARAF, UHRF1, HDAC10, RINL, RPL14, NRDC, USP19, EIF4G1, CADM1, ANXA7, MRPL46, GDPGP1, RNF214, EXOC4, HTATSF1, FANCI, PRP4K, MYO1G, TSFM, SLC7A1, ANAPC2, RBM15, GSK3A, MTF2, MRPS24, UBA2, UBXN6, TCF25, ERCC4, VIRMA, GCN1, RPS28, EHD1, UMPS, NUP58, VASP, HADH, ACSF3, RAP1GDS1, EIF4G2, HNRNPLL, IREB2, PAF1, DDOST, ABHD17B, SLC4A1AP, HNRNPL, MRPL24, PHF6, RPL31, SRSF5, ELOB, BTF3, NCBP1, GINS3, ARRB1, UBA7, RNASET2, CAPNS1, EEF1D, ARPC1B, CKAP5, EMC2, WDR81, ALDOC, GYG1, ARPC5, SNRPD2, LYPLA2, PPP6R1, HDHD5, CUL4A, LRBA, ZW10, DYNC1H1, NIT1, MRPS34, VPS13D, LAP3, NUDT21, ARSB, NDUFA9, MMS22L, SRSF7, GRPEL1, GPHN, SUPT16H, TSSC4, CENPB, OGDH, RTN4, ALDH18A1, PREP, SMARCE1, MAN2C1, RPS6KA1, APOBEC3G, CORO1B, MRM3, PLD3, APEH, EDC4, ACTR1B, COPG2, SSR4, CTSZ, TRIP12, PSMC4, DCTN2, HPS6, NLN, CLUH, GLO1, ATP5PB, FTL, IQGAP1, RBM12B, CTSG, APMAP, PGM2, GSPT1, SUGP2, OXA1L, NPM3, GOSR2, DUSP3, SASH3, COPS2, ATG13, GPKOW, TRIM16, NAMPT, ACO1, SEC22B, FARS2, ASPSCR1, ETFB, LYAR, BZW1, EMG1, ARHGEF18, PIK3AP1, NPEPPS, CELF2, THOC6, DHX29, RFC2, TRIM38, CTSB, TRIM25, NUP214, RTCB, RPS13, WDR33, RPL36, RBM28, GPD2, MIA2, MRPL50, MRPS2, POLE3, CYC1, ACTN4, GNL1, STAM, TBCC, CDC37, PCBP2, TRMT61A, LIG3, PPP1R9B, IMPA1, CWF19L1, ACTB, U2SURP, LSS, DNAJC2, VDAC1, CRNKL1, HVCN1, AKR7A3, SUPV3L1, EIF4B, MRPS9, NOM1, ARPC3, ACTR3, PRIM1, PPT1, ACSL1, PDIA6, SDCBP, XPNPEP1, MARK2, PPM1A, AP1B1, GLUL, POLG, RNPEP, EHD4, CNOT10, NT5C, MRPS25, CCDC124, SFXN1, ATP6V1F, CLK3, ACSL5, DOCK2, ERO1A, TOR1AIP1, TOMM40, NSDHL, FEN1, AZU1, NDUFS7, DOCK8, DPP9, SSBP1, PRRC2A, PMPCB, SH3GLB1, CSNK2A2, MAP2K7, DRG1, DNAJC9, ACIN1, WDR1, DAZAP1, DCP1A, SRSF1, PES1, SMG9, HEATR5B, TES, DNPH1, PSMC3, SNX1, SOD1, FH, ACAA1, RAF1, TAF15, RAB21, TTF2, ZYX, PCBP1, TOPBP1, PAPSS1, TOR2A, BASP1, PGAM5, TRIM28, PCK2, RPIA, PSMD12, PNKP, PLA2G4A, PSME2, DCTN4, RPA2, SEC24D, CAPZA2, SNRPB2, FDFT1, TBL2, CD300A, CLPX, RPN1, SLC3A2, CLPB, MATR3, NOP56, EMILIN1, SCAMP3, PSMD6, TMEM214, RPL10A, EFTUD2, PHAX, NOL9, EIF2B2, NPM1, PTRH2, DARS1, GTF3C1, PRPSAP2, STT3A, NANS, CNOT6L, UTP6, MRPS16, NCOR1, ENSA, HACD3, CLPTM1L, KHDRBS1, PDIA5, SCFD1, TMED10, RPF2, STK24, UBE2T, PCMT1, IRGQ, IMPACT, OTUB1, POLR2C, RARS1, RNF20, ELP3, RBM4, TAGLN2, CPOX, TFRC, FTSJ3, RBM39, ELF1, PPIF, EMC1, RPS16, TMOD3, RCC1, EP300, XRCC5, PPP2R1A, ADH5, CNOT3, GSS, FIP1L1, MCFD2, LCP1, PSMD5, CAT, NLE1, CZIB, PEPD, PDXDC1, GNA13, TIA1, AASDHPPT, FLOT2, ARHGEF1, NGDN, KLHDC4, DNAJB11, UQCRQ, GNL3, NOC4L, MYO1F, POLRMT, SMAD4, DDX21, PPP2R2A, XRCC4, SEC63, GIGYF2, UBP1, NAA35, NNT, ATXN2, SQOR, WRNIP1, PSMA2, RRP1, TNPO1, TOMM70, CCDC6, SRM, UGGT1, PSMD9, TAF2, PDLIM1, NT5C2, KHSRP, AHCTF1, HDAC6, AK2, DHX15, CAPG, ATL2, LCP2, TRAF3IP3, INTS2, PSMB7, ALAD, PPIA, NADSYN1, IARS2, SCAF11, WDR41, CUL9, DNTTIP2, RPS17, NFATC2, GDI1, ORC2, HDAC3, ASNS, DNM2, PIKFYVE, CIP2A, POLR2G, GOT2, SRP72, YLPM1, IFT122, RPS11, CHLSN, GDI2, MED23, AHCY, DDX50, MCCC1, BRD7, SH3KBP1, RNF40, RPAP1, NARS1, ALDH1B1, RREB1, CSK, ARID1A, FAH, BAK1, AP2B1, PCCB, ADO, HSD17B12, RB1, FNTA, ATP5PF, EIF1AY, MFN2, PPP1R11, DNAJC3, TALDO1, N4BP1, NONO, NASP, HINT1, TSG101, CUL1, ELMO1, MON2, SUMF2, LRPAP1, PITHD1, ANXA5, NOSIP, SERPINB1, RIOX1, MDH2, PEBP1, TIMMDC1, PTPRJ, CPSF2, WBP11, PPAT, DDX1, TLN1, FRYL, RNF2, TTLL12, SNX27, PDCD11, EIF2B4, FAF2, DHODH, HADHA, LPXN, SERBP1, SET, USP39, SRSF10, PEX5, CTR9, INTS9, ANXA6, FBXL6, HMOX2, NCDN, PSPH, DUSP23, RNASE2, MPG, TOE1, TBL3, PIK3CD, H6PD, TRAP1, LRPPRC, EIF2S2, MCM3, RPL27, RASGRP2, CHERP, PIK3C3, EIF3G, PFAS, SLC25A12, STAG2, NUP54, TUBB6, YIF1B, VPS25, CISD2, PSMC2, SYK, RBM10, NCOA5, MYO9B, PRPF3, SH3BGRL, CBR1, HSP90AB1, TYMS, FBXO38, RPL7A, TFAM, RING1, EEF1E1, STING1, TRMT1, RPS6KA4, LMNB2, SEL1L, OXCT1, PRPF40A, DNAJC10, MCM6, GIT2, DHX33, NDUFA6, FUBP1, MTHFD1, DNAJC13, DDX18, SEC24A, CCT3, MCMBP, PRDX2, EZR, DIP2B, IK, STAMBP, SRPK1, KTN1, SARNP, TPT1, MTDH, CASP3, TESC, USP36, ACAA2, DHX9, NBAS, RAVER1, PKN1, ADK, CTH, TELO2, GAK, STAT3, VPS4A, ZNF592, LRCH4, MRPL23, PREX1, WDR3, TNRC6B, SFXN3, CACYBP, HNRNPH2, NXF1, POGZ, ISY1, OPA1, TUBGCP4, VAT1, NAGA, ARL6IP5, IPO5, PIEZO1, COX6B1, PUS7, PPP1CA, KIAA0930, NELFE, ATP13A1, TRAF6, ZMPSTE24, POLD2, GOT1, ANXA11, BCAT2, NDUFB10, UBE2M, DNAJA1, KCMF1, SHMT2, NSMCE4A, PLOD3, CORO1C, GATAD2B, ALDH9A1, UTP25, RBM25, SNF8, MAPKAPK2, NSD3, H3C15, TUBA4A, OTUD6B, ENO1, UBXN7, PLIN3, ACTG1, NUDT19, RPL13A, PUM3, ERP29, ARID1B, VPS51, LSM7, RIOK1, RPS4Y1, CCDC47, UTP20, UNK, SART1, CPNE1, VPS33B, GALM, PELP1, EIF4G3, CIRBP, TRMT2A, CLPP, AARS2, ACSL4, RPL15, GNB1, WDR77, PRPF8, TFCP2, ARF4, PSMC1, RBM42, TERF2IP, RAB2A, EHMT1, PPP1R12A, PML, STAT2, GNPAT, LUC7L2, NDUFA12, TYMP, INTS7, LONP1, AGA, RPL30, NOP2, GRB2, SF3B1, UHRF2, UQCRC2, GORASP2, AFG2A, VCL, FLNB, EFHD2, PTGES3, RPN2, ATG9A, TMT1B, COTL1, OGT, PDHA1, SUCLG2, PTMA, FKBP3, SLC16A1, HLA-B, IDH1, ARHGAP1, SGK3, TYSND1, PSMD11, PUS1, PAICS, PPID, EPX, HSPB1, ARFGAP2, RASA3, EWSR1, TPR, GPN3, ATP6V1D, PSMA4, PNN, PSMA3, UBQLN4, TIPRL, PDS5A, RETSAT, GET3, IDH3A, SMARCC2, H4C1, UTP18, CARS2, PLXNB2, SLC25A6, CLTA, SNX3, KDM1A, G3BP1, NUP50, ATP6V1B2, TBK1, HP1BP3, IRAK3, COX6C, HNRNPU, YARS2, HSD17B4, PYCARD, AFG3L2, MCM5, TNPO3, HSP90AA1, UCHL5, GLG1, CIAPIN1, AHNAK, L2HGDH, EIF3L, ITGB1, SCFD2, PTPN11, GPI, PPIG, TUBB, RUVBL1, PPP3CA, PAK2, FASTKD4, ELANE, MRPL10, BOD1L1, HACL1, ESYT1, LARS2, NAPA, PDCD6IP, LSM3, COLGALT1, U2AF1, TCP1, AKAP8L, PLOD1, EIF3I, YARS1, LRRC59, PRDX3, MED16, CKB, ELAVL1, PLCG2, TRPT1, USP15, NDUFA13, NHERF1, XAB2, NUP188, HCCS, NUP133, PRMT7, EMC7, HSPA9, NDUFA10, EPS15, ATP6V1A, PPM1B, SEH1L, CORO1A, MRPL28, SLC25A15, HAUS5, NAA50, PMPCA, RSL1D1, YBX1, CDK6, COPB2, RNASEL, MAPK1, UBE2O, RANBP1, FLNA, CD70, ZNF512, RRS1, GTF3C4, ATP6V1E1, MOB3A, ANKFY1, NSUN6, WDFY4, HEATR3, PXK, ANAPC7, CNOT7, ICAM3, CLCN7, PTPN6, CCNK, PRCP, SNRNP40, TARS1, LAS1L, PGD, CCAR2, EPRS1, TBL1XR1, PSMB3, MTO1, TNFRSF8, TEX30, SUGT1, UBA1, PPP6R3, KRI1, AQR, NMT1, RCC2, TRIP10, VPS35L, TPM4, TRRAP, NDUFAF3, ERAP2, EVL, USP47, ITGAL, STOML2, RPL4, VAV3, DEK, UGDH, GLB1, LZTFL1, HARS1, ZNF326, ANKRD17, NAA10, COPB1, TXN, RIDA, PSMB4, NUP88, HACL2, POLR1G, NUP35, LBR, PRDX5, SNX5, OGFR, ABHD14B, SLC44A1, NVL, PRDX6, DPP7, HIBADH, CCT5, AP1S1, GALE, RPL18A, SIRPA, RAB3GAP1, ATP6V0A1, MRPS6, GMFG, INPP5D, UBR7, ZNF598, RETREG2, DDX47, BIN2, HNRNPA2B1, AP2M1, SLC29A1, FARSB, RNF213, ZFC3H1, GNAS, LUC7L, STX12, HEATR1, TOMM34, PLAA, NOP14, PRKDC, SARS2, GAPDH, HYOU1, DECR1, PSMA5, NUP37, NUP85, RAB5C, RBM3, ELP1, RPL38, AATF, TTC4, EMD, FUBP3, RIOK2, EIF3D, NUCLEOLIN, NGLY1, YWHAQ, RO60, KEAP1, GTPBP1, PYCR2, SNRPA, POLR1C, BCAP31, SPAG9, DPYSL2, GOLPH3, PRMT5, UQCRH, WASHC4, HOOK3, MCAT, SDHB, CMPK1, SNAPIN, ATP6V1C1, COMMD9, CACTIN, TIMM10B, BLVRB, FAM120A, ARL1, RDH13, PICALM, GM2A, CUL2, CDKN2AIP, TSNAX, FECH, SNX17, BAG2, TTC1, MORF4L1, DDB1, KARS1, SQSTM1, UQCR10, CERS2, CMAS, GHDC, KPNB1, YWHAH, SLC1A4, EEF1B2, TCIRG1, HNRNPH3, STAT1, WDR6, IGF2BP3, IPO7, SNX2, SLTM, NOP58, LENG8, SPOUT1, AUP1, ABCF2, MAP3K20, POLR2A, CCT8, SNX6, NUP153, CPSF3, EIF3F, TUBGCP3, CHD4, GCAT, MED24, TAOK3, NDUFB11, PUF60, POLA1, NIFK, CCAR1, TTC27, ATP5F1A, IDE, HNMT, POP1, CA2, AGL, NAA15, RFC3, RPS19, DUS1L, ABCB10, EEA1, OGFOD1, FAM50A, DYNC1I2, ABCF3, CABIN1, ETFDH, DDX5, SSB, RPS6KA3, NBEAL2, FBL, DCPS, PGK1, STK26, MFAP1, ATAD3A, ERLIN2, CPNE8, CCT6A, GTF2H1, C8orf82, COPS4, CHD2, KTI12, FKBP4, CTSC, HSP90B1, SATB2, PDIA3, DDX46, CHTF18, FHL3, NCSTN, LRRC47, ANKHD1, EMC8, GBF1, SUB1, ITGA4, ADSS2, TBC1D5, LEMD2, ELP2, DDX41, DIDO1, NUMA1, ILF3, RPL7, KDM3A, PRPF31, DDX17, PRDX1, RAD50, GMPPA, PDE3B, XPOT, EXOSC2, PUM2, MCTS1, TRIP13, GMPS, YWHAB, SPEN, ASF1A, NAXE, UFL1, UTRN, RPS18, MED15, PABPC1, CNOT1, URB1, GLYR1, SMU1, RASA1, ELAC2, BIRC6, MON1B, GNS, ARHGEF6, SGTA, HAX1, DHX16, FLAD1, ADSL, TRAPPC8, SAE1, APPL1, HECTD3, TBC1D9B, XRCC1, PRKAR1A, LMNA, CTBP1, NUDC, CTNNBL1, CPSF6, SMCHD1, PMVK, RAB7A, TRIM65, ADISSP, ARIH1, RNASEH2A, VAMP8, TOP1, DDX20, RMND5A, ANXA4, EIF3B, IGF2BP2, XPO5, ZNF787, C1QBP, PRMT1, PHF5A, GNB4, MLKL, CPT2, PSMA6, LAMP2, NSD2, VPS35, EPS15L1, DDX51, NDRG1, GFM1, BTAF1, RNGTT, DDX39B, P3H1, NAT1, SLC25A3, HSPA8, GLOD4, MRPL44, CHCHD5, EIF4A1, FASN, UTP4, ARHGAP35, AK1, RBCK1, HNRNPF, TM9SF3, RAB35, THADA, RPL12, INF2, FDPS, PSMB1, MRTO4, MCCC2, TBCD, DDI2, IMMT, BCKDHA, SMARCD2, GTF2F2, DUS3L, PIN1, HK1

Column: 13148_2022_1329_MOESM3_ESM.xlsx-SignifUp_AzaC-Gene_names
Caption: three important oncogenes turned out to be good AzaC or AzadC response markers in MOLM-1**3**  Additional file 3. Proteomics data MOLM-13 2.5 μM AzaC
Genes (70): KRI1, BLVRA, SAMD9, TEX10, CYB5R3, ADPGK, EXOSC5, DNAJC11, TARBP1, BOD1L1, FBXL6, GTF3C3, GLA, CA2, RPL13A, MKI67, APOBEC3G, LGALS1, USP15, CORO1B, MTX1, SLC2A1, MRPL58, GMFG, XRN2, PPP6R2, PPT1, TIPE2, NSMAF, PEA15, PWP1, PCCB, EIF4G2, GATD3, PDP1, HLA-A, AK1, APOBEC3B, ZW10, PPP4C, BAK1, PLD3, ARL8B, CRK, DHX36, HP1BP3, NUBP2, CMAS, RASAL3, SERPINH1, LMNA, TFAM, IFI35, HECTD1, TRIP12, COQ5, MPO, HLTF, TMEM165, RSL1D1, TOP2A, FERMT3, MORC3, MVP, CFD, PDCL3, RSF1, HSD17B12, TKTL1, LAMTOR1

Column: 13148_2022_1329_MOESM3_ESM.xlsx-SignifDown_AzaC-Gene_names
Caption: three important oncogenes turned out to be good AzaC or AzadC response markers in MOLM-1**3**  Additional file 3. Proteomics data MOLM-13 2.5 μM AzaC
Genes (89): ZFAND1, WDR46, TMT1B, PSMB6, HUWE1, MFN2, PTER, NDUFA6, PSMB1, VWA8, SLC43A1, HBS1L, RASGRP2, PPP1R12A, IRF8, PSME2, ACAA2, SCFD2, COX4I1, CNBP, GPT2, RPL14, ASPSCR1, ARHGEF18, PRRC2C, GNAI3, BRCC3, PHC3, THADA, NOL7, YBX1, SNAP23, PPP4R2, ANAPC1, FAM107B, ITGB1, THOC6, ATP5PB, CLASP2, PITHD1, DIDO1, FHOD1, RPL35, SATB1, HLA-B, JPT1, ADPRS, NOLC1, RPL32, PSMB7, DNM1L, CNOT12, RALA, SLC4A1AP, PIEZO1, PLAUR, YWHAQ, FYCO1, ERCC3, RPTOR, PMVK, RPS2, WDFY1, ATP5F1D, ABCF2, DNMT1, MRPS25, PSMD4, WTAP, ARPC2, POP1, DLD, VPS51, PTBP3, RRP1B, THRAP3, UTRN, ATG3, SUMF2, GIT1, MRPL13, LYAR, CDV3, MAPRE1, DNAJB1, RPS28, MTPN, NUP54, ROCK1
